Source: Rummagene, which extracts columns of genes from supplementary tables. Genes are given as human symbols even where the study used another organism, and not in the table's order.

Genes (5): DRD3, GSTM3, MTHFR, SLCO1B1, TNF
Column: 12885_2016_Article_2062.nxml--Association_values_between_genotypes_and_the_slow_metabolizer_phenotype_using_dominant_recessive_and_additive_models
Caption: of MTHFR-rs1801133, the T/T genotype of DRD3-rs6280, and the C/T or T/T genotype of MDR1-rs10**4**  Association values between genotypes and metabolizer phenotypesGeneMTHFRDRD3GSTM3TNFMDR1SLCO1B1

Genes (35): ABCG2, ADD1, ADRB1, ADRB2, AGT, AGTR1, BCHE, BDKRB2, COMT, CYP1A1, CYP1A2, CYP2B6, CYP2C19, CYP2C8, CYP2C9, CYP2D6, CYP3A4, CYP3A5, DPYD, DRD3, ERCC2, GRIN2B, GSTM1, GSTM3, GSTP1, GSTT1, HTR2A, IL10, MTHFR, NAT2, SLCO1B1, TNF, TPMT, TYMS, VKORC1
Column: 12885_2016_2062_MOESM1_ESM.docx-0-Gene

Paper: PMC4746878
